Paper: PMC9887891
Source: Rummagene, which extracts columns of genes from supplementary tables. Genes are given as human symbols even where the study used another organism, and not in the table's order.

Column: 12885_2022_10332_MOESM3_ESM.xlsx-Sheet1-gene
Caption: construct a risk assessment model. The coefficient of each gene was obtained (supplementary Table S**3**)  Additional file 3: Table S3. The coefficient of the CAF-related gene signature
Genes (9): AARSD1, GLT8D1, GPX3, NRP1, OLFM3, PPP1R26, SERPINE1, TMSB15A, ZFYVE27

Column: 12885_2022_10332_MOESM2_ESM.xlsx-GENE-AARSD1
Caption: the intersection of the stable CAF-related DEGs and the prognosis-related genes, a total of **2**  Additional file 2: Table S2. The result of feature genes by the intersection ofthe stable CAF-related DEGs and the prognosis-related genes
Genes (278): ABCA8, ABHD11, ABL2, ADAM12, ADAMTS12, ADAMTS2, ADAMTS6, ADAMTS7, ADAMTSL1, AFF3, ALG6, ALPK2, ANKEF1, ANKRD50, ANP32E, AP4B1, ARC, ARHGEF19, ARL9, ARMC9, ARMCX1, ARRDC1, ASPN, BBC3, BCAP31, BCAT1, BEND5, BLMH, BRF2, C14orf132, C16orf89, C1orf159, C4A, C4B, C5AR1, C6orf136, C7, C8orf88, CACTIN, CAPN15, CCKBR, CDC37, CDH6, CELSR1, CEP43, CERS4, CERS5, CHEK2, CITED2, CLN6, CLSTN3, COL12A1, COL1A2, COL4A1, COL4A2, COL5A1, COL5A2, CPZ, CSMD2, CSRNP1, CTHRC1, DCPS, DCTPP1, DMD, DPAGT1, DPP3, DPT, EBF2, ECT2, EFNA3, EFNA4, EFNB1, ELOVL2, EXOSC8, F2R, FAM107A, FAM174C, FARSA, FEN1, FN1, FNDC1, FRMD8, FSTL3, FZD2, GABARAPL1, GADD45B, GFRA1, GHRL, GLE1, GLIS2, GLT8D1, GMIP, GMPPA, GNB1L, GPR176, GPX3, GPX8, GUCY1A2, HEXA, HIF3A, HLX, HOXA10, IGFBP1, IGFBP7, IKBKE, IL1RAP, INHBA, ISY1, ISYNA1, ITGAV, ITGB1, ITIH5, JAM2, KBTBD2, KCTD5, KDM5B, KLF9, KLHL7, LBH, LBP, LMNB2, LOX, LOXL3, LPAR2, LRRC32, LRRC61, LSM7, LUM, MAF, MAMDC2, MAP3K7CL, MAPRE1, MELK, MFAP2, MFAP4, MIB1, MKNK2, MLEC, MOSPD1, MOV10L1, MPC1, MSLN, MTA2, MTERF3, MTMR14, MYO19, NADSYN1, NAT1, NCLN, NFYB, NIBAN1, NID2, NOL6, NOP14, NOS3, NOTCH3, NR2C2AP, NREP, NRP1, NTMT1, NUAK1, NUP85, OLFM3, OLFML2B, P2RY14, P4HA3, PACC1, PARPBP, PAXIP1, PCOLCE2, PDGFRB, PDK4, PDZRN3, PES1, PGK1, PHYHD1, PID1, PIM3, PKIG, PLXNB2, PML, PMPCA, POLM, PPIH, PPP1R14A, PPP1R26, PPP1R3C, PRKCSH, PRRX1, PTGES2, PTPN6, PXDN, PYCARD, QTRT1, RAI14, RAVER1, RCE1, REPIN1, RFX5, RGS19, RITA1, RNLS, RNPS1, RPUSD1, RSPO1, RTN4RL2, SACK1H, SALL2, SCN4B, SCN7A, SCRIB, SCUBE2, SDF2, SEC23B, SEMA5B, SERPINE1, SH2D4A, SHB, SIAH1, SLC16A7, SLC1A5, SLC22A17, SLC25A17, SLC7A11, SLC7A7, SMTN, SNAPC1, SP100, SP110, SPARC, STC1, STEEP1, STX12, SULF1, SURF4, SYNJ2, SYNPO2, TAF5, TAP1, TEAD4, THBS2, THBS3, TK1, TMC6, TMEM100, TMEM126B, TMEM200A, TMOD1, TMSB15A, TMX2, TNFRSF11B, TNFSF4, TNXB, TOR2A, TPP1, TRABD, TRAF2, TRAM2, TRMT1, TRUB2, TSC22D3, TTC9C, TUBB3, TXNDC9, UBA3, UBE2T, UHRF1, VCAN, VEZT, YPEL5, ZBTB16, ZDHHC9, ZFYVE27, ZNF408, ZNF626, ZNF697, ZSCAN2, ZWINT
